Paper: PMC12861011
Gene lists read by software from the paper's tables and supplementary files (Rummagene). Names were converted to human gene symbols, whatever the organism studied; row order is not kept.

Column: main.nxml-Table_1-Receptor
Genes (6): CDC25B, EPHB4, KYNU, LCN2, PCK1, SORD
